Source: Rummagene, which extracts columns of genes from supplementary tables. Genes are given as human symbols even where the study used another organism, and not in the table's order.

Genes (1744): ABCC9 ABHD14A ABHD17B ABR ABT1 ACTA1 ACTA2 ACTB ACTG1 ACTG2 ACTN1 ACTN4 ADA ADAM10 ADAM15 ADAM9 ADAMTS1 ADAMTS4 ADAMTS5 ADAMTS9 ADCY4 ADGRE5 ADGRF5 ADGRG1 ADGRL2 ADGRL4 ADH5 ADIRF ADRB2 AEBP2 AFAP1L2 AFDN AFF4 AGRN AHCTF1 AHNAK AIF1L AK1 AKAP12 ALAS1 ALDH1A1 ALDOA AMDHD2 AMOTL2 ANKRD11 ANKRD12 ANP32A ANP32B ANXA1 ANXA2 ANXA3 ANXA5 AOX1 APBB2 APC APEX1 APOD APOE APP APRT AQP1 AQP11 ARAF ARAP3 ARB2A ARF1 ARF4 ARHGAP10 ARHGAP18 ARHGAP21 ARHGAP29 ARHGAP31 ARHGDIB ARHGEF2 ARHGEF25 ARHGEF9 ARID1A ARID4A ARID4B ARID5B ARIH1 ARL4A ARL6IP1 ARL6IP5 ARMCX3 ARPC1A ARPC2 ARPC3 ARPC5 ARPC5L ARRDC2 ASAP1 ASB2 ASPN ASS1 ATAD1 ATF3 ATF4 ATG101 ATL2 ATP10A ATP13A3 ATP1A1 ATP1A2 ATP1B1 ATP1B3 ATP2A2 ATP2A3 ATP2B1 ATP2B4 ATP2C1 ATP5F1B ATP5MC1 ATP5MC2 ATP5MC3 ATP5ME ATP5MJ ATP5MK ATP6V0A1 ATP7A AXL AZIN1 B2M B3GNT2 B3GNT3 BAG1 BAG2 BAG3 BASP1 BAZ2A BCAM BCAS2 BCAS4 BCL10 BCL2L1 BCL3 BCL6 BDH2 BEND7 BGN BHLHE40 BID BIRC2 BLOC1S1 BLOC1S2 BMP2 BMP4 BMP5 BMPR2 BNIP2 BOD1L1 BOK BOLA1 BRD2 BRD3 BTBD7 BTG1 BTG2 BTG3 C1QBP C1QTNF5 C1QTNF7 C1R C1S C2CD4B C7 CA4 CACYBP CALCOCO2 CALCRL CALD1 CALM1 CALR CAMK1 CAMK2D CAMK2G CAMK2N1 CAPZA1 CASK CASKIN2 CASP8 CAST CASTOR1 CAT CAV1 CAV3 CAVIN1 CAVIN2 CAVIN3 CBLB CBX1 CCDC107 CCDC12 CCDC3 CCDC80 CCDC91 CCL14 CCL19 CCL2 CCN1 CCN2 CCN3 CCND1 CCND2 CCND3 CCNI CCNL1 CCS CCSER2 CD151 CD2AP CD300LG CD320 CD34 CD36 CD44 CD46 CD47 CD63 CD74 CD81 CD82 CD93 CD99 CDADC1 CDC42 CDC42EP1 CDC42EP3 CDC42EP4 CDH13 CDH5 CDK13 CDK17 CDKN1A CDKN1C CDKN2AIP CDKN2D CDV3 CEACAM1 CEBPD CEBPZ CFL1 CFL2 CGGBP1 CHCHD10 CHCHD2 CHD7 CHIC2 CHMP3 CHMP5 CHP1 CHRDL1 CHST1 CIAO2B CISD1 CITED2 CKB CKS2 CLDN10 CLDN5 CLEC14A CLEC1A CLEC3B CLIC1 CLIC2 CLIC4 CLK1 CLTB CLTC CLU CMIP CMTM6 CMTM8 CNBP CNIH4 CNN1 CNN3 CNOT6L COA8 COBLL1 COL12A1 COL15A1 COL18A1 COL1A1 COL1A2 COL27A1 COL3A1 COL4A1 COL4A2 COL4A5 COL4A6 COL5A1 COL5A3 COL6A1 COL6A2 COMMD7 COPZ2 COQ10B COX17 COX4I2 COX5B COX6A1 COX7A1 COX7A2 COX7B COX8A COXFA4 COXFA4L2 CPD CPE CPEB4 CPM CREB3L2 CREB5 CRIM1 CRIP1 CRIPT CRISPLD2 CRNKL1 CRYAB CSDC2 CSGALNACT1 CSPG4 CSRNP1 CSRP1 CSRP2 CST3 CST6 CTCF CTDSP2 CTDSPL CTH CTNNA1 CTNNAL1 CTNNBIP1 CTNND1 CTSC CTSD CTSH CTSS CTTN CTTNBP2NL CXCL12 CXCL16 CXCL3 CYB5A CYB5B CYCS CYFIP1 CYLD CYP1A1 CYP26B1 CYP51A1 CYSLTR2 CYSTM1 CYTH2 CYYR1 DAAM1 DACH1 DAPK3 DAZAP2 DBI DBN1 DCAF6 DCAF8 DCHS1 DCN DDIT3 DDIT4 DDX21 DDX27 DEK DENND2B DEPP1 DES DHRS3 DHX16 DIPK1B DIPK2B DKC1 DKK1 DLC1 DLGAP4 DLL4 DNAAF2 DNAJA1 DNAJB1 DNAJB9 DNAJC21 DOCK7 DOCK9 DPYD DPYSL2 DSTN DTX3L DUSP1 DUSP11 DUSP2 DUSP3 DUSP6 DUSP7 DUSP8 DYNLL1 DYRK3 DYSF EBF4 EBNA1BP2 ECE1 ECRG4 ECSCR EDN1 EEA1 EEF1A1 EEF1B2 EEF1D EEF1G EEF2 EFEMP2 EFHD1 EFNA1 EGFL7 EGFLAM EGLN1 EGR1 EHD1 EHD2 EHD4 EIF1 EIF1AX EIF1B EIF2AK2 EIF2S2 EIF2S3 EIF3A EIF3B EIF3CL EIF3D EIF3E EIF3H EIF3M EIF4A2 EIF4B EIF4EBP1 EIF4G2 EIF5 EIF5B ELAVL1 ELF1 ELF2 ELK3 ELL2 ELMO1 ELN EMCN EMD EMP1 EMP3 EMSY ENAH ENDOD1 ENG ENPP1 EOGT EPAS1 EPB41 EPHB4 EPN1 EPS8 EPSTI1 ERF ERG ERP29 ESAM ESCO1 ESD ETS1 ETS2 ETV2 ETV6 EVA1B EVA1C EXOC6 EZR F11R F2R F8 FABP5 FADS3 FAM107B FAM110D FAM114A2 FAM120A FAM13C FAM162B FAM171A1 FAM20C FAM241A FAM89A FAS FAT1 FBH1 FBL FBLN2 FBLN5 FBN1 FBXO32 FBXO34 FBXO9 FCGRT FDPS FEM1C FERMT2 FGF2 FGF7 FGL2 FHL1 FHL2 FHL3 FIBIN FILIP1 FILIP1L FKBP1A FKBP4 FKBP5 FLI1 FLNA FLNB FLNC FLOT2 FLT1 FN1 FNBP1 FNBP1L FNDC3A FNDC3B FOS FOSB FOXN2 FOXN3 FOXP1 FRMD3 FRMD4A FRY FRYL FSCN1 FST FSTL1 FTH1 FTL FURIN FXYD1 FXYD5 FXYD6 FZD4 G3BP2 GABARAPL1 GABARAPL2 GADD45A GADD45B GADD45G GALNT16 GALNT7 GAPDH GARRE1 GAS2L1 GAS6 GATA2 GCH1 GCNT1 GEM GGTA1 GJA1 GJA4 GJA5 GJC1 GLIPR2 GLRX GLUL GNA11 GNAI2 GNAS GNB1 GNB2 GNG11 GNG12 GNG2 GNL3 GOLGA4 GOLGB1 GOLM2 GON7 GOPC GPC1 GPR146 GPRC5C GPX1 GRAMD1A GRINA GSN GSPT1 GSTA4 GSTM1 GSTM3 GTF2B GTPBP4 GYG1 GYPC H3-3A H3-3B HADH HADHA HADHB HBP1 HCFC1R1 HDAC5 HDGF HEBP1 HEG1 HERC4 HERC6 HERPUD1 HES1 HES2 HEXIM1 HEY1 HEY2 HEYL HHEX HIF1A HIGD1B HINT1 HINT2 HIPK3 HK1 HMG20B HMGB1 HMGCS1 HMOX2 HNRNPA1 HNRNPA2B1 HNRNPAB HNRNPF HNRNPK HNRNPU HOOK3 HOPX HPCAL1 HSP90AA1 HSP90AB1 HSP90B1 HSPA12B HSPA1A HSPA2 HSPA5 HSPA8 HSPB1 HSPB6 HSPB8 HSPD1 HSPE1 HSPH1 HTRA1 HYAL2 HYPK ID1 ID2 ID3 ID4 IDH1 IDH2 IDI1 IDO1 IER2 IER3 IER5L IFI27 IFI27L2 IFI6 IFIH1 IFIT1 IFIT5 IFITM1 IFITM3 IFITM5 IFNAR2 IFNGR1 IFRD1 IGF2 IGF2R IGFBP3 IGFBP4 IGFBP5 IGFBP6 IGFBP7 IL13RA1 IL27RA IL33 IL6ST ING1 INHBA INHBB INPP1 INPP4B IQGAP1 IRAG1 IRF1 IRF2BP2 IRF7 IRF9 ISG15 ISYNA1 ITGA3 ITGA5 ITGA6 ITGA7 ITGB1 ITGB3 ITM2B ITM2C ITPK1 ITPKB ITPR2 ITPRID2 ITPRIP ITSN1 ITSN2 IVNS1ABP JAG1 JAG2 JAK3 JAM2 JDP2 JMJD1C JUN JUNB JUND JUP KANK1 KANK2 KANK3 KANSL1 KARS1 KCNAB1 KCNJ8 KCNMB1 KCTD3 KDELR3 KDM2A KDM6B KDR KHDRBS3 KIF1C KIF5B KIFAP3 KITLG KLF10 KLF13 KLF2 KLF3 KLF4 KLF6 KLHDC2 KLHL15 KLHL21 KLHL23 KLHL24 KLK10 KRAS KRTCAP2 KTN1 LAMB2 LAMP2 LAMTOR5 LAP3 LAPTM4A LARP1 LARP4 LASP1 LBH LBR LDB3 LFNG LGALS1 LGALS3 LGALS3BP LGALS9 LGALSL LGR4 LIFR LIMA1 LIMCH1 LIMS1 LIPA LITAF LMCD1 LMO2 LMO4 LMOD1 LOXL2 LPP LRCH1 LRIF1 LRPAP1 LRRC17 LRRC8A LRRFIP1 LRRK2 LSAMP LSM6 LSM7 LTBP1 LUZP1 LYN LYNX1 LZTS1 MACF1 MACO1 MAFF MALL MAN1A2 MANF MANSC1 MAOA MAP1A MAP1LC3A MAP1LC3B MAP2 MAP2K3 MAP3K11 MAP3K20 MAP3K7CL MAP3K8 MAP4 MAP4K3 MAP7D1 MAPK3 MAPK6 MAPRE2 MARCKS MARCKSL1 MAST4 MBNL2 MCFD2 MCL1 MCU MDK ME2 MECOM MED4 MEDAG MEF2A MEOX2 MFGE8 MFNG MGAT1 MGLL MGP MGST2 MGST3 MICAL2 MICU1 MID1IP1 MIDN MIF MINDY2 MINK1 MLEC MLLT11 MMP28 MOB1B MOSPD2 MOV10 MPHOSPH10 MPHOSPH8 MRAS MRGPRF MRPL17 MRPL20 MRPL33 MRPL55 MRPS6 MRTO4 MSMO1 MSN MSRB1 MSRB3 MSX1 MT-ATP6 MT-CO1 MT-CO2 MT-CO3 MT-CYB MT-ND2 MT-ND3 MT-ND4 MT-ND4L MT-ND5 MT-ND6 MT2A MTCH1 MTDH MTSS1 MTUS1 MUSTN1 MVB12A MX1 MXI1 MYADM MYC MYCT1 MYEF2 MYH11 MYH9 MYL4 MYL6 MYL9 MYLIP MYLK MYO10 MYO1B MYO1E MYO9B MYOC MYOF MYOM1 MYZAP N4BP1 N4BP2L1 NAA20 NAB1 NABP1 NACA NAF1 NAMPT NBEAL1 NCOA3 NDEL1 NDRG1 NDRG2 NDRG4 NDUFB10 NDUFB7 NDUFB8 NDUFS5 NDUFS8 NECAP2 NEDD4 NEDD9 NEK6 NES NET1 NEXN NFE2L1 NFIA NFIB NFIC NFKBIA NFKBIZ NHERF2 NHP2 NIBAN1 NID1 NIFK NIPBL NKD1 NME2 NMI NOP10 NOP14 NOP53 NOP56 NOP58 NOS3 NOTCH1 NOTCH4 NPAS2 NPC2 NPDC1 NPM1 NPNT NPR1 NPY1R NR2F1 NR2F2 NR4A1 NR4A2 NREP NRP1 NSA2 NSMCE1 NSRP1 NT5C NT5C2 NTAN1 NTF3 NTN4 NTRK3 NUB1 NUCB1 NUCLEOLIN NUDT4 NUFIP2 NUPR2 NXN OAT ODC1 OGFR OGN ORAI1 OSBPL1A OSGEP OSTF1 OTULINL P3H2 PA2G4 PABPC1 PACSIN2 PACSIN3 PAF1 PAFAH1B2 PAFAH1B3 PAIP2 PAK1 PAK2 PALLD PALM PALMD PAM PARM1 PARP1 PARP10 PARP12 PARP14 PARP9 PARVA PAWR PBXIP1 PCDH18 PCF11 PCMTD2 PCOLCE2 PDCD4 PDCL3 PDE1A PDE4A PDE4DIP PDE5A PDE9A PDGFA PDGFB PDIA4 PDK3 PDK4 PDLIM1 PDLIM3 PDLIM5 PDZD11 PDZD8 PDZRN3 PEBP1 PECAM1 PELI1 PFDN5 PFKP PFN2 PGAM1 PGF PGK1 PGM1 PGM2 PGM5 PGRMC2 PHACTR2 PHF10 PHLDA1 PHLDB2 PICALM PIEZO1 PIK3C2A PIK3R3 PIM3 PIN1 PIP5K1A PIP5K1C PKDCC PKIG PKN2 PKN3 PKP4 PLAAT3 PLAC9 PLAGL1 PLAT PLAU PLCB4 PLCD1 PLCE1 PLEC PLEKHG1 PLEKHO1 PLEKHO2 PLIN2 PLK2 PLLP PLN PLPP1 PLPP3 PLSCR2 PLSCR4 PLXNA2 PMEPA1 PMP22 PNISR PNO1 PNP PODN PODXL POLE3 POLR1F POLR2A POMP PPA1 PPAN PPM1F PPP1R10 PPP1R12A PPP1R14A PPP1R15A PPP1R16B PPP1R18 PPP1R1A PPP2R2A PPP2R5A PPP3CA PPT1 PPTC7 PRDX1 PRDX4 PRDX6 PREX2 PRKAR1A PRKAR2B PRKCE PRKD2 PRKG1 PROCR PRP4K PRR13 PRR14L PRRX1 PRRX2 PRSS23 PRXL2C PSAP PSMA6 PSMB10 PSMB8 PSMB9 PSMC1 PSMD1 PSMD12 PSME1 PSME2 PSMG4 PTBP1 PTGDS PTGER4 PTGES3 PTGIS PTMS PTP4A3 PTPN1 PTPN11 PTPN12 PTPN13 PTPN6 PTPRB PTPRM PTTG1 PUM1 PUM3 PVR PXDN PXK PXN PYGL QDPR QPCT RAB10 RAB11A RAB31 RAB4B RAB5C RAB7B RABGEF1 RABL3 RAC1 RACK1 RAD21 RALA RALB RALGAPA1 RALGDS RALGPS2 RAMP1 RAMP2 RANBP2 RAPGEF1 RAPGEF2 RAPGEF3 RARA RARG RARRES2 RASAL2 RASD1 RASGEF1B RASGRF2 RASIP1 RASL11A RASL11B RASL12 RASSF1 RASSF3 RASSF8 RB1CC1 RBBP6 RBFOX2 RBM24 RBM3 RBM38 RBM39 RBMS1 RBP4 RBPJ RBPMS RBPMS2 RCAN2 RCN1 RDX RELA RELL1 REM1 RERGL REXO2 RGCC RGL1 RGL2 RGS16 RGS3 RGS5 RHOA RHOC RHOQ RIGI RIN3 RING1 RIPK2 RIPOR1 RIT1 RLIM RNASE4 RNASEH2B RND1 RND3 RNF103 RNF122 RNF19A RNF19B RNF34 RNPS1 ROBO4 ROCK1 RP9 RPL10 RPL10A RPL12 RPL13 RPL13A RPL14 RPL15 RPL17 RPL18 RPL18A RPL21 RPL23 RPL23A RPL24 RPL26 RPL27 RPL27A RPL28 RPL29 RPL3 RPL30 RPL32 RPL34 RPL35 RPL35A RPL36 RPL36A RPL37 RPL37A RPL39 RPL4 RPL5 RPL6 RPL7 RPL7A RPL7L1 RPL8 RPL9 RPLP0 RPLP1 RPLP2 RPN2 RPRD2 RPS10 RPS11 RPS12 RPS13 RPS14 RPS15 RPS15A RPS16 RPS17 RPS18 RPS19 RPS2 RPS20 RPS21 RPS23 RPS24 RPS25 RPS26 RPS27 RPS27A RPS27L RPS28 RPS3 RPS3A RPS4X RPS5 RPS6 RPS6KA3 RPS7 RPS8 RPS9 RPSA RRAD RRAS RRBP1 RRS1 RSAD2 RSBN1L RSF1 RSL1D1 RSL24D1 RTN4 RTP4 RTRAF RUNX1T1 RUVBL1 S100A10 S100A11 S100A13 S100A14 S100A16 S100A4 S100B S1PR1 S1PR3 SACS SAMD4A SARAF SASH1 SAV1 SBDS SC5D SCO1 SDC2 SDCBP SDHC SEC14L1 SEC24D SEC61G SEC62 SEH1L SELENOP SEPTIN11 SEPTIN2 SEPTIN4 SEPTIN7 SEPTIN9 SERBP1 SERINC3 SERPINA5 SERPINB1 SERPINE1 SERPINE2 SERPING1 SERPINH1 SERTAD1 SERTAD2 SERTAD3 SET SETX SF3A3 SF3B1 SF3B2 SFT2D1 SGK1 SGMS1 SH2D3C SH3BGR SH3BGRL3 SH3GLB1 SH3RF1 SHB SHC1 SHE SHFL SHISA4 SHISA5 SHROOM4 SIAH1 SIPA1L1 SIPA1L2 SIRAL2 SKAP2 SKIL SLC12A7 SLC20A1 SLC25A17 SLC25A24 SLC25A29 SLC25A4 SLC29A1 SLC2A3 SLC38A2 SLC44A2 SLC4A7 SLC66A3 SLCO2B1 SLIT3 SLMAP SMAD1 SMAD2 SMAD7 SMAGP SMAP2 SMARCA2 SMARCA5 SMARCC1 SMARCD3 SMC3 SMCO4 SMG7 SMIM10 SMIM13 SMIM20 SMS SMTN SNAI1 SNAI2 SNAP23 SNRNP200 SNRNP25 SNRPD1 SNRPD2 SNX3 SNX6 SNX9 SOCS2 SON SORBS2 SOST SOX17 SOX18 SOX4 SPARC SPARCL1 SPCS3 SPON1 SPRY2 SPTAN1 SPTBN1 SPTLC2 SPTSSA SPTSSB SQLE SQOR SREBF1 SREBF2 SRF SRGAP2 SRI SRPK2 SRRM1 SRSF2 SRSF5 SRSF7 SS18L2 SSB SSR4 ST13 ST3GAL5 ST7 STAMBP STARD3 STAT1 STC1 STIP1 STK17A STK38 STMN1 STX2 STXBP1 SUCLG2 SUCO SULT1A1 SUSD6 SWAP70 SYF2 SYNE1 SYNE2 SYNGR1 SYNGR2 SYNM SYNPO2 SYS1 SYT4 SYTL2 TACC2 TADA3 TAF10 TAF9 TAGLN TAGLN2 TAMALIN TANC1 TAP1 TAP2 TAPBP TAX1BP1 TAX1BP3 TBCC TBL1X TBX3 TCF15 TCF4 TCF7L1 TCIM TCIRG1 TCN2 TEK TENT5A TENT5B TES TFPI2 TGFB1 TGFB1I1 TGFB2 TGFB3 TGIF1 TGM2 THBS1 THBS4 THOC6 THY1 TIMM13 TIMP2 TIMP3 TIMP4 TINAGL1 TIPARP TJP1 TLE5 TLN1 TM4SF1 TM4SF18 TMBIM1 TMEM100 TMEM131L TMEM158 TMEM165 TMEM176A TMEM176B TMEM178A TMEM184B TMEM204 TMEM243 TMEM256 TMEM35A TMEM47 TMEM51 TMEM88 TMF1 TMOD3 TMPO TMSB10 TMSB4X TNC TNFAIP6 TNFRSF10D TNFRSF12A TNFRSF1A TNFRSF1B TNFSF10 TNIP1 TNNC1 TNRC18 TNRC6A TOB1 TOMM20 TOMM7 TOX4 TP53BP2 TPI1 TPM1 TPM2 TPM3 TPM4 TPST2 TPT1 TRA2B TRAM1 TRIB1 TRIB2 TRIM2 TRIM25 TRIM28 TRIM36 TRIM47 TRIOBP TRIP11 TRMT112 TSC22D1 TSC22D2 TSC22D3 TSEN15 TSPAN12 TSPAN13 TSPAN9 TSPO TSPYL2 TTLL7 TTYH3 TUBA1A TUBA1B TUBA1C TUBB4B TUBB6 TWF2 TXNDC5 TXNIP UACA UBA2 UBA52 UBA7 UBAC1 UBALD1 UBALD2 UBB UBC UBD UBE2D3 UBE2E3 UBE2G1 UBE2Q2 UBE2S UBL3 UBR7 UGP2 UNC5B UQCC2 UQCR11 UQCRB UQCRH USHBP1 USP1 USP12 USP46 USP53 UTP14A UTP3 UTRN UXT VAMP5 VAMP8 VASN VASP VAT1 VCL VEGFA VEZF1 VIM VIT VPS36 VPS37B VSIR VSTM4 VWA1 VWF WARS1 WASF3 WDR43 WFS1 WNK1 WSB1 WTIP WWP2 WWTR1 XAF1 YBX3 YES1 YTHDF3 YWHAB YWHAE YWHAH YWHAQ ZBTB16 ZBTB18 ZBTB38 ZBTB7A ZC2HC1A ZC3H12A ZC3H7A ZDHHC13 ZEB1 ZEB2 ZFAND2A ZFAND2B ZFAND5 ZFHX3 ZFP36 ZFP36L1 ZFP36L2 ZMIZ1 ZNF106 ZNF292 ZNF787 ZNFX1 ZNRF1 ZYX
Column: JCSM-14-2152-s009.xlsx-Table_S6-Unnamed_0
Caption: Re‐clustering analysis of MuCs identified five clusters (MuC C1–C5) (Figure 5A; Table **S6**)  Table S6. DEGs among all MuC clusters  Click here for additional data file

Genes (1736): ABCC9 ABHD14A ABHD17B ABR ABT1 ACTA1 ACTA2 ACTB ACTG1 ACTG2 ACTN1 ACTN4 ADA ADAM10 ADAM15 ADAM9 ADAMTS1 ADAMTS4 ADAMTS9 ADCY4 ADGRE5 ADGRF5 ADGRG1 ADGRL2 ADGRL4 ADH5 ADIRF ADRB2 AEBP2 AFAP1L2 AFDN AFF4 AGRN AHCTF1 AHNAK AIF1L AK1 AKAP12 ALAS1 ALDH1A1 ALDOA AMDHD2 AMOTL2 ANKRD11 ANKRD12 ANP32A ANP32B ANXA1 ANXA2 ANXA3 ANXA5 AOX1 APBB2 APC APEX1 APOD APOE APP APRT AQP1 ARAF ARAP3 ARB2A ARF1 ARF4 ARHGAP10 ARHGAP18 ARHGAP21 ARHGAP29 ARHGAP31 ARHGDIB ARHGEF2 ARHGEF25 ARHGEF9 ARID1A ARID4A ARID4B ARID5B ARIH1 ARL4A ARL6IP1 ARL6IP5 ARMCX3 ARPC1A ARPC2 ARPC3 ARPC5 ARPC5L ARRDC2 ASAP1 ASB2 ASPN ASS1 ATAD1 ATF3 ATF4 ATG101 ATL2 ATP10A ATP13A3 ATP1A1 ATP1A2 ATP1B1 ATP1B3 ATP2A2 ATP2A3 ATP2B1 ATP2B4 ATP2C1 ATP5F1B ATP5MC1 ATP5MC2 ATP5MC3 ATP5ME ATP5MJ ATP5MK ATP6V0A1 ATP7A AXL AZIN1 B2M B3GNT2 B3GNT3 BAG1 BAG2 BAG3 BASP1 BAZ2A BCAM BCAS2 BCAS4 BCL10 BCL2L1 BCL3 BCL6 BDH2 BEND7 BGN BHLHE40 BID BIRC2 BLOC1S1 BLOC1S2 BMP2 BMP4 BMP5 BMPR2 BNIP2 BOD1L1 BOK BRD2 BRD3 BTBD7 BTG1 BTG2 BTG3 C1QBP C1QTNF5 C1QTNF7 C1R C1S C2CD4B C7 CA4 CACYBP CALCOCO2 CALCRL CALD1 CALM1 CALR CAMK1 CAMK2D CAMK2G CAMK2N1 CAPZA1 CASK CASKIN2 CASP8 CAST CASTOR1 CAT CAV1 CAV3 CAVIN1 CAVIN2 CAVIN3 CBLB CBX1 CCDC107 CCDC12 CCDC3 CCDC80 CCDC91 CCL14 CCL19 CCL2 CCN1 CCN2 CCN3 CCND1 CCND2 CCND3 CCNI CCNL1 CCS CCSER2 CD151 CD2AP CD300LG CD320 CD34 CD36 CD44 CD46 CD47 CD63 CD74 CD81 CD82 CD93 CD99 CDADC1 CDC42 CDC42EP1 CDC42EP3 CDC42EP4 CDH13 CDH5 CDK13 CDK17 CDKN1A CDKN1C CDKN2AIP CDKN2D CDV3 CEACAM1 CEBPD CEBPZ CFL1 CFL2 CGGBP1 CHCHD10 CHCHD2 CHD7 CHIC2 CHMP3 CHMP5 CHP1 CHRDL1 CHST1 CIAO2B CISD1 CITED2 CKB CKS2 CLDN10 CLDN5 CLEC14A CLEC1A CLEC3B CLIC1 CLIC2 CLIC4 CLK1 CLTB CLTC CLU CMIP CMTM6 CMTM8 CNBP CNIH4 CNN1 CNN3 CNOT6L COA8 COBLL1 COL12A1 COL15A1 COL18A1 COL1A1 COL1A2 COL27A1 COL3A1 COL4A1 COL4A2 COL4A5 COL4A6 COL5A1 COL5A3 COL6A1 COL6A2 COMMD7 COPZ2 COQ10B COX17 COX4I2 COX5B COX6A1 COX7A1 COX7A2 COX7B COX8A COXFA4 COXFA4L2 CPD CPE CPEB4 CPM CREB3L2 CREB5 CRIM1 CRIP1 CRIPT CRISPLD2 CRNKL1 CRYAB CSDC2 CSGALNACT1 CSPG4 CSRNP1 CSRP1 CSRP2 CST3 CST6 CTCF CTDSP2 CTDSPL CTH CTNNA1 CTNNAL1 CTNNBIP1 CTNND1 CTSC CTSD CTSH CTSS CTTN CTTNBP2NL CXCL12 CXCL16 CXCL3 CYB5A CYB5B CYCS CYFIP1 CYLD CYP1A1 CYP26B1 CYP51A1 CYSLTR2 CYSTM1 CYTH2 CYYR1 DAAM1 DACH1 DAPK3 DAZAP2 DBI DBN1 DCAF6 DCAF8 DCHS1 DCN DDIT3 DDIT4 DDX21 DDX27 DEK DENND2B DEPP1 DES DHRS3 DHX16 DIPK1B DIPK2B DKC1 DKK1 DLC1 DLGAP4 DLL4 DNAAF2 DNAJA1 DNAJB1 DNAJB9 DNAJC21 DOCK7 DOCK9 DPYD DPYSL2 DSTN DTX3L DUSP1 DUSP2 DUSP3 DUSP6 DUSP7 DUSP8 DYNLL1 DYRK3 DYSF EBF4 EBNA1BP2 ECE1 ECRG4 ECSCR EDN1 EEA1 EEF1A1 EEF1B2 EEF1D EEF1G EEF2 EFEMP2 EFHD1 EFNA1 EGFL7 EGFLAM EGLN1 EGR1 EHD1 EHD2 EHD4 EIF1 EIF1AX EIF1B EIF2AK2 EIF2S2 EIF2S3 EIF3A EIF3B EIF3CL EIF3D EIF3E EIF3H EIF3M EIF4A2 EIF4B EIF4EBP1 EIF4G2 EIF5 EIF5B ELAVL1 ELF1 ELF2 ELK3 ELL2 ELMO1 ELN EMCN EMD EMP1 EMP3 EMSY ENAH ENDOD1 ENG ENPP1 EOGT EPAS1 EPB41 EPHB4 EPN1 EPS8 EPSTI1 ERF ERG ERP29 ESAM ESCO1 ESD ETS1 ETS2 ETV2 ETV6 EVA1B EVA1C EXOC6 EZR F11R F2R F8 FABP5 FADS3 FAM107B FAM110D FAM114A2 FAM120A FAM13C FAM162B FAM171A1 FAM20C FAM241A FAM89A FAS FAT1 FBH1 FBL FBLN2 FBLN5 FBN1 FBXO32 FBXO34 FBXO9 FCGRT FDPS FEM1C FERMT2 FGF2 FGF7 FGL2 FHL1 FHL2 FHL3 FIBIN FILIP1 FILIP1L FKBP1A FKBP4 FKBP5 FLI1 FLNA FLNB FLNC FLOT2 FLT1 FN1 FNBP1 FNBP1L FNDC3A FNDC3B FOS FOSB FOXN2 FOXN3 FOXP1 FRMD3 FRMD4A FRY FRYL FSCN1 FST FSTL1 FTH1 FTL FURIN FXYD1 FXYD5 FXYD6 FZD4 G3BP2 GABARAPL1 GABARAPL2 GADD45A GADD45B GADD45G GALNT16 GALNT7 GAPDH GARRE1 GAS2L1 GAS6 GATA2 GCH1 GCNT1 GEM GGTA1 GJA1 GJA4 GJA5 GJC1 GLIPR2 GLRX GLUL GNA11 GNAI2 GNAS GNB1 GNB2 GNG11 GNG12 GNG2 GNL3 GOLGA4 GOLGB1 GOLM2 GON7 GOPC GPC1 GPR146 GPRC5C GPX1 GRAMD1A GRINA GSN GSPT1 GSTA4 GSTM1 GSTM3 GTF2B GTPBP4 GYG1 GYPC H3-3A H3-3B HADH HADHA HADHB HBP1 HCFC1R1 HDAC5 HDGF HEBP1 HEG1 HERC4 HERC6 HERPUD1 HES1 HES2 HEXIM1 HEY1 HEY2 HEYL HHEX HIF1A HIGD1B HINT1 HINT2 HIPK3 HK1 HMG20B HMGB1 HMGCS1 HMOX2 HNRNPA1 HNRNPA2B1 HNRNPAB HNRNPF HNRNPK HNRNPU HOOK3 HOPX HPCAL1 HSP90AA1 HSP90AB1 HSP90B1 HSPA12B HSPA1A HSPA2 HSPA5 HSPA8 HSPB1 HSPB6 HSPB8 HSPD1 HSPE1 HSPH1 HTRA1 HYAL2 HYPK ID1 ID2 ID3 ID4 IDH1 IDH2 IDI1 IDO1 IER2 IER3 IER5L IFI27 IFI27L2 IFI6 IFIH1 IFIT1 IFIT5 IFITM1 IFITM3 IFITM5 IFNAR2 IFNGR1 IFRD1 IGF2 IGF2R IGFBP3 IGFBP4 IGFBP5 IGFBP6 IGFBP7 IL13RA1 IL27RA IL33 IL6ST ING1 INHBA INHBB INPP1 INPP4B IQGAP1 IRAG1 IRF1 IRF2BP2 IRF7 IRF9 ISG15 ISYNA1 ITGA3 ITGA5 ITGA6 ITGA7 ITGB1 ITGB3 ITM2B ITM2C ITPK1 ITPKB ITPR2 ITPRID2 ITPRIP ITSN1 ITSN2 IVNS1ABP JAG1 JAG2 JAK3 JAM2 JDP2 JMJD1C JUN JUNB JUND JUP KANK1 KANK2 KANK3 KANSL1 KARS1 KCNAB1 KCNJ8 KCNMB1 KCTD3 KDELR3 KDM2A KDM6B KDR KHDRBS3 KIF1C KIF5B KIFAP3 KITLG KLF10 KLF13 KLF2 KLF3 KLF4 KLF6 KLHDC2 KLHL15 KLHL21 KLHL23 KLHL24 KRAS KRTCAP2 KTN1 LAMB2 LAMP2 LAMTOR5 LAP3 LAPTM4A LARP1 LARP4 LASP1 LBH LBR LDB3 LFNG LGALS1 LGALS3 LGALS3BP LGALS9 LGALSL LGR4 LIFR LIMA1 LIMCH1 LIMS1 LIPA LITAF LMCD1 LMO2 LMO4 LMOD1 LOXL2 LPP LRCH1 LRIF1 LRPAP1 LRRC17 LRRC8A LRRFIP1 LRRK2 LSAMP LSM6 LSM7 LTBP1 LUZP1 LYN LYNX1 LZTS1 MACF1 MACO1 MAFF MALL MAN1A2 MANF MANSC1 MAOA MAP1A MAP1LC3A MAP1LC3B MAP2 MAP2K3 MAP3K11 MAP3K20 MAP3K7CL MAP3K8 MAP4 MAP4K3 MAP7D1 MAPK3 MAPK6 MAPRE2 MARCKS MARCKSL1 MAST4 MBNL2 MCFD2 MCL1 MCU MDK ME2 MECOM MED4 MEDAG MEF2A MEOX2 MFGE8 MFNG MGAT1 MGLL MGP MGST2 MGST3 MICAL2 MICU1 MID1IP1 MIDN MIF MINDY2 MINK1 MLEC MLLT11 MMP28 MOB1B MOSPD2 MOV10 MPHOSPH10 MPHOSPH8 MRAS MRGPRF MRPL17 MRPL20 MRPL33 MRPL55 MRPS6 MRTO4 MSMO1 MSN MSRB1 MSRB3 MSX1 MT-ATP6 MT-CO1 MT-CO2 MT-CO3 MT-CYB MT-ND2 MT-ND3 MT-ND4 MT-ND4L MT-ND5 MT-ND6 MT2A MTCH1 MTDH MTSS1 MTUS1 MUSTN1 MVB12A MX1 MXI1 MYADM MYC MYCT1 MYEF2 MYH11 MYH9 MYL4 MYL6 MYL9 MYLIP MYLK MYO10 MYO1B MYO1E MYO9B MYOC MYOF MYOM1 MYZAP N4BP1 N4BP2L1 NAA20 NAB1 NABP1 NACA NAF1 NAMPT NBEAL1 NCOA3 NDEL1 NDRG1 NDRG2 NDRG4 NDUFB10 NDUFB7 NDUFB8 NDUFS5 NDUFS8 NECAP2 NEDD4 NEDD9 NEK6 NES NET1 NEXN NFE2L1 NFIA NFIB NFIC NFKBIA NFKBIZ NHERF2 NHP2 NIBAN1 NID1 NIFK NIPBL NKD1 NME2 NMI NOP10 NOP14 NOP53 NOP56 NOP58 NOS3 NOTCH1 NOTCH4 NPAS2 NPC2 NPDC1 NPM1 NPNT NPR1 NPY1R NR2F1 NR2F2 NR4A1 NR4A2 NREP NRP1 NSA2 NSMCE1 NSRP1 NT5C NT5C2 NTAN1 NTF3 NTN4 NTRK3 NUB1 NUCB1 NUCLEOLIN NUDT4 NUFIP2 NUPR2 NXN OAT ODC1 OGFR OGN ORAI1 OSBPL1A OSGEP OSTF1 OTULINL P3H2 PA2G4 PABPC1 PACSIN2 PACSIN3 PAF1 PAFAH1B2 PAFAH1B3 PAIP2 PAK1 PAK2 PALLD PALM PALMD PAM PARM1 PARP1 PARP10 PARP12 PARP14 PARP9 PARVA PAWR PBXIP1 PCDH18 PCF11 PCMTD2 PCOLCE2 PDCD4 PDCL3 PDE1A PDE4A PDE4DIP PDE5A PDE9A PDGFA PDGFB PDIA4 PDK3 PDK4 PDLIM1 PDLIM3 PDLIM5 PDZD11 PDZD8 PDZRN3 PEBP1 PECAM1 PELI1 PFDN5 PFKP PFN2 PGAM1 PGF PGK1 PGM1 PGM2 PGM5 PGRMC2 PHACTR2 PHF10 PHLDA1 PHLDB2 PICALM PIEZO1 PIK3C2A PIK3R3 PIM3 PIN1 PIP5K1A PIP5K1C PKDCC PKIG PKN2 PKN3 PKP4 PLAAT3 PLAC9 PLAGL1 PLAT PLAU PLCB4 PLCD1 PLCE1 PLEC PLEKHG1 PLEKHO1 PLEKHO2 PLIN2 PLK2 PLN PLPP1 PLPP3 PLSCR2 PLSCR4 PLXNA2 PMEPA1 PMP22 PNISR PNO1 PNP PODN PODXL POLE3 POLR1F POLR2A POMP PPA1 PPAN PPM1F PPP1R10 PPP1R12A PPP1R14A PPP1R15A PPP1R16B PPP1R18 PPP1R1A PPP2R2A PPP2R5A PPP3CA PPT1 PPTC7 PRDX1 PRDX4 PRDX6 PREX2 PRKAR1A PRKAR2B PRKCE PRKD2 PRKG1 PROCR PRP4K PRR13 PRR14L PRRX1 PRRX2 PRSS23 PRXL2C PSAP PSMA6 PSMB10 PSMB8 PSMB9 PSMC1 PSMD1 PSMD12 PSME1 PSME2 PSMG4 PTBP1 PTGDS PTGER4 PTGES3 PTGIS PTMS PTP4A3 PTPN1 PTPN11 PTPN12 PTPN6 PTPRB PTPRM PTTG1 PUM1 PUM3 PVR PXDN PXK PXN PYGL QDPR QPCT RAB10 RAB11A RAB31 RAB4B RAB5C RAB7B RABGEF1 RABL3 RAC1 RACK1 RAD21 RALA RALB RALGAPA1 RALGDS RALGPS2 RAMP1 RAMP2 RANBP2 RAPGEF1 RAPGEF2 RAPGEF3 RARA RARG RARRES2 RASAL2 RASD1 RASGEF1B RASGRF2 RASIP1 RASL11A RASL11B RASL12 RASSF1 RASSF3 RASSF8 RB1CC1 RBBP6 RBFOX2 RBM24 RBM3 RBM38 RBM39 RBMS1 RBP4 RBPJ RBPMS RBPMS2 RCAN2 RCN1 RDX RELA RELL1 REM1 RERGL REXO2 RGCC RGL1 RGL2 RGS16 RGS3 RGS5 RHOA RHOC RHOQ RIGI RIN3 RING1 RIPK2 RIPOR1 RIT1 RLIM RNASE4 RNASEH2B RND1 RND3 RNF103 RNF122 RNF19A RNF19B RNF34 RNPS1 ROBO4 ROCK1 RP9 RPL10 RPL10A RPL12 RPL13 RPL13A RPL14 RPL15 RPL17 RPL18 RPL18A RPL21 RPL23 RPL23A RPL24 RPL26 RPL27 RPL27A RPL28 RPL29 RPL3 RPL30 RPL32 RPL34 RPL35 RPL35A RPL36 RPL36A RPL37 RPL37A RPL39 RPL4 RPL5 RPL6 RPL7 RPL7A RPL7L1 RPL8 RPL9 RPLP0 RPLP1 RPLP2 RPN2 RPRD2 RPS10 RPS11 RPS12 RPS13 RPS14 RPS15 RPS15A RPS16 RPS17 RPS18 RPS19 RPS2 RPS20 RPS21 RPS23 RPS24 RPS25 RPS26 RPS27 RPS27A RPS27L RPS28 RPS3 RPS3A RPS4X RPS5 RPS6 RPS6KA3 RPS7 RPS8 RPS9 RPSA RRAD RRAS RRBP1 RRS1 RSAD2 RSBN1L RSF1 RSL1D1 RSL24D1 RTN4 RTP4 RTRAF RUNX1T1 RUVBL1 S100A10 S100A11 S100A13 S100A14 S100A16 S100A4 S100B S1PR1 S1PR3 SACS SAMD4A SARAF SASH1 SAV1 SBDS SC5D SCO1 SDC2 SDCBP SDHC SEC14L1 SEC24D SEC61G SEC62 SEH1L SELENOP SEPTIN11 SEPTIN2 SEPTIN4 SEPTIN7 SEPTIN9 SERBP1 SERINC3 SERPINA5 SERPINB1 SERPINE1 SERPINE2 SERPING1 SERPINH1 SERTAD1 SERTAD2 SERTAD3 SET SETX SF3A3 SF3B1 SF3B2 SFT2D1 SGK1 SGMS1 SH2D3C SH3BGR SH3BGRL3 SH3GLB1 SH3RF1 SHB SHC1 SHE SHFL SHISA4 SHISA5 SHROOM4 SIAH1 SIPA1L1 SIPA1L2 SIRAL2 SKAP2 SKIL SLC12A7 SLC20A1 SLC25A17 SLC25A24 SLC25A29 SLC25A4 SLC29A1 SLC2A3 SLC38A2 SLC44A2 SLC4A7 SLC66A3 SLCO2B1 SLIT3 SLMAP SMAD1 SMAD2 SMAD7 SMAGP SMAP2 SMARCA2 SMARCA5 SMARCC1 SMARCD3 SMC3 SMCO4 SMG7 SMIM10 SMIM13 SMIM20 SMS SMTN SNAI1 SNAI2 SNAP23 SNRNP200 SNRNP25 SNRPD1 SNRPD2 SNX3 SNX6 SNX9 SOCS2 SON SORBS2 SOST SOX17 SOX18 SOX4 SPARC SPARCL1 SPCS3 SPON1 SPRY2 SPTAN1 SPTBN1 SPTLC2 SPTSSA SPTSSB SQLE SQOR SREBF1 SREBF2 SRF SRGAP2 SRI SRPK2 SRRM1 SRSF2 SRSF5 SRSF7 SS18L2 SSB SSR4 ST13 ST3GAL5 ST7 STAMBP STARD3 STAT1 STC1 STIP1 STK17A STK38 STMN1 STX2 STXBP1 SUCLG2 SUCO SULT1A1 SUSD6 SWAP70 SYF2 SYNE1 SYNE2 SYNGR1 SYNGR2 SYNM SYNPO2 SYS1 SYT4 SYTL2 TACC2 TADA3 TAF10 TAF9 TAGLN TAGLN2 TAMALIN TANC1 TAP1 TAP2 TAPBP TAX1BP1 TAX1BP3 TBCC TBL1X TBX3 TCF15 TCF4 TCF7L1 TCIM TCIRG1 TCN2 TEK TENT5A TENT5B TES TFPI2 TGFB1 TGFB1I1 TGFB2 TGFB3 TGIF1 TGM2 THBS1 THBS4 THOC6 THY1 TIMM13 TIMP2 TIMP3 TIMP4 TINAGL1 TIPARP TJP1 TLE5 TLN1 TM4SF1 TM4SF18 TMBIM1 TMEM100 TMEM131L TMEM158 TMEM165 TMEM176A TMEM176B TMEM178A TMEM184B TMEM204 TMEM243 TMEM256 TMEM35A TMEM47 TMEM51 TMEM88 TMF1 TMOD3 TMPO TMSB10 TMSB4X TNC TNFAIP6 TNFRSF10D TNFRSF12A TNFRSF1A TNFRSF1B TNFSF10 TNIP1 TNNC1 TNRC18 TNRC6A TOB1 TOMM20 TOMM7 TOX4 TP53BP2 TPI1 TPM1 TPM2 TPM3 TPM4 TPST2 TPT1 TRA2B TRAM1 TRIB1 TRIB2 TRIM2 TRIM25 TRIM28 TRIM36 TRIM47 TRIOBP TRIP11 TRMT112 TSC22D1 TSC22D2 TSC22D3 TSEN15 TSPAN13 TSPAN9 TSPO TSPYL2 TTLL7 TTYH3 TUBA1A TUBA1B TUBA1C TUBB4B TUBB6 TWF2 TXNDC5 TXNIP UACA UBA2 UBA52 UBA7 UBAC1 UBALD1 UBALD2 UBB UBC UBD UBE2D3 UBE2E3 UBE2G1 UBE2Q2 UBE2S UBL3 UBR7 UGP2 UNC5B UQCC2 UQCR11 UQCRB UQCRH USHBP1 USP1 USP12 USP46 USP53 UTP14A UTP3 UTRN UXT VAMP5 VAMP8 VASN VASP VAT1 VCL VEGFA VEZF1 VIM VIT VPS36 VPS37B VSIR VSTM4 VWA1 VWF WARS1 WASF3 WDR43 WFS1 WNK1 WSB1 WTIP WWP2 WWTR1 XAF1 YBX3 YES1 YTHDF3 YWHAB YWHAE YWHAH YWHAQ ZBTB16 ZBTB18 ZBTB38 ZBTB7A ZC2HC1A ZC3H12A ZC3H7A ZDHHC13 ZEB1 ZEB2 ZFAND2A ZFAND2B ZFAND5 ZFHX3 ZFP36 ZFP36L1 ZFP36L2 ZMIZ1 ZNF106 ZNF292 ZNF787 ZNFX1 ZNRF1 ZYX
Column: JCSM-14-2152-s009.xlsx-Table_S6-gene
Caption: Re‐clustering analysis of MuCs identified five clusters (MuC C1–C5) (Figure 5A; Table **S6**)  Table S6. DEGs among all MuC clusters  Click here for additional data file

Genes (458): A2M ACTA1 ACTB ACTG1 ADAMTS1 ADAMTS2 ADAMTS4 ADIRF AEBP1 AHNAK2 AHSA1 AKR1A1 ALDH9A1 ALDOA AMOTL1 AMOTL2 ANGPTL5 ANKRD12 ANXA2 APEX1 APOD APRT ARHGAP20 ARID5B ARSK ASPN ATF4 ATP13A3 ATP1B3 ATP2B1 B2M BAG3 BAZ1A BGLAP BMP4 BMP5 C1QTNF1 C1QTNF2 C1QTNF6 C4A CACYBP CALCOCO2 CALR CANX CAPN6 CAV1 CAVIN3 CCDC80 CCN1 CCN3 CCND3 CCNG1 CCT2 CCT3 CCT4 CCT6A CCT8 CDC42EP1 CDC42EP2 CDH11 CDKN1A CDKN1C CEACAM1 CERCAM CFB CFD CFH CHD9 CHORDC1 CIRBP CITED2 CKM CLEC11A CMYA5 COL15A1 COL1A1 COL1A2 COL3A1 COL4A1 COL5A1 COL6A3 COL6A6 COL8A1 COPZ2 COQ10B COX4I1 CPXM1 CPZ CRABP2 CRACD CRELD2 CRYAB CSRNP1 CTDSP2 CTHRC1 CTSB CXCL12 CXCL14 CXCL3 CXXC5 CYB5A CYB5R3 CYBA CYP4B1 CYP51A1 DBI DBP DDAH2 DDIT4 DDX5 DES DHRS3 DHRS4 DIPK1C DLK1 DNAJA1 DNAJB11 DNAJB9 DNAJC3 DPH3 DUSP6 EEF1B2 EEF1D EFHD1 EFHD2 EID1 EIF1B EIF2AK2 EIF3E EIF4EBP1 EIF5 ELN EMP1 ENO3 ENPP1 ENTPD2 EPHX1 EPSTI1 ERF EZR F2R FADS1 FADS2 FAM114A1 FAM32A FAP FASN FASTK FAT4 FBLN1 FBN1 FCGRT FDFT1 FDPS FGL2 FILIP1L FKBP10 FKBP4 FKBP5 FNDC1 FRMD6 FST FSTL3 FXYD1 GALNT15 GAS6 GEM GFPT2 GLIS2 GNAI2 GPC1 GPR153 GPX3 GSN GSPT1 GSTM1 GTPBP4 H2AZ1 HEBP2 HERC5 HERPUD1 HEXIM1 HEYL HMGCLL1 HMGCR HMGCS1 HNRNPDL HNRNPF HNRNPL HNRNPU HPCAL1 HSD17B11 HSP90AA1 HSP90AB1 HSP90B1 HSPA1A HSPA4 HSPA5 HSPB1 HSPD1 HSPE1 HSPH1 HTRA1 HYOU1 ID3 ID4 IDI1 IFI27 IFI6 IFIT5 IFITM3 IGF2 IGFBP3 IGFBP5 IGFBP7 IL11RA INSIG1 IP6K2 IRF9 ISG15 ISLR ITGBL1 ITM2C IVNS1ABP JUN JUND KAZALD1 KERA KLF10 KLF4 KTN1 LAMA2 LDLR LFNG LGALS3BP LINGO1 LIPG LMNA LOXL2 LPGAT1 LRRC17 LSP1 LTBP3 LTBP4 LUM LZTS1 MAGED1 MAN1A1 MAN1C1 MANF MARCKS MATN2 METRNL MFAP4 MFGE8 MME MMP14 MMP16 MRC2 MRGPRF MRPL20 MRPS6 MSMO1 MT-ATP6 MT-ATP8 MT-CO2 MT-ND3 MT-ND4 MT-ND4L MT2A MTHFR MUSTN1 MX1 MXRA8 MYC MYL1 MYL11 MYL2 N4BP2L2 NAB2 NFIB NHERF2 NIFK NOP10 NOP56 NPPC NR3C1 NR4A1 NREP NRK NRP1 NTRK2 NUDC NUPR1 OAT OCIAD1 OLFML2B OLFML3 OSR1 OTOR P3H4 PAPOLA PARP14 PCBP2 PCOLCE PCOLCE2 PDGFRL PDK4 PDP1 PEG3 PER1 PET100 PHETA2 PHGDH PI16 PKDCC PLAC9 PLBD1 PLD3 PLK2 PMEPA1 PNP PNRC2 PODN POLA2 POLR1F POSTN PPIA PPTC7 PRDX6 PROCR PRRX1 PSAT1 PSMA7 PTGDS PTGES3 PTGIS PTGR1 PTGS1 PTN PTX3 PYCR1 QPRT RAB30 RAB32 RACK1 RAD21 RAMP2 RAN RBBP6 RBM3 RCN1 RCN3 RESF1 REX1BD RND3 RPL10 RPL13 RPL14 RPL15 RPL17 RPL21 RPL23 RPL23A RPL26 RPL27 RPL29 RPL5 RPL7A RPL9 RPS16 RPS27 RPS27L RPS8 RPS9 RSRP1 S100A13 S1PR1 SARAF SC5D SCARF2 SDAD1 SDF2L1 SELENBP1 SELENOM SEMA6D SERPINE1 SERPINE2 SESTD1 SFRP2 SGCB SH2D3A SLC1A5 SLC29A1 SLC38A2 SLC3A2 SNAI2 SOD2 SPARC SPARCL1 SPCS2 SPINT2 SPP1 SPRY1 SQLE SQSTM1 SREBF2 SSR3 STAT3 STIP1 SUMF1 SVIL SYT4 TALDO1 TAX1BP1 TCEAL8 TCF7L2 TCIM TGFB1I1 TGFB2 TGFBI TGFBR3 THBS1 THBS4 THY1 TMBIM4 TMBIM6 TMEM100 TMEM119 TMEM204 TNFRSF10D TNNC1 TNNC2 TNNT1 TOB1 TOMM6 TPM1 TPM2 TPM4 TPRG1L TPT1 TSC22D1 TSC22D3 TUBA1A TUBB UBB UBR5 UGDH VIM VIT WNT11 XPO1 ZBTB16 ZC3H10 ZFAND5 ZFP36 ZFP36L1 ZNHIT1
Column: JCSM-14-2152-s004.xlsx-Table_S7-gene
Caption: A comparison of Wagyu and Brahman FAPs identified 472 DEGs (Table **S7**)  Table S7. DEGs between Wagyu and Brahman FAPs  Click here for additional data file

Genes (442): ABL1 ABTB1 ACTA1 ACTB ACTG1 ADAMTS2 ADD3 ADIRF ADM AEBP1 AHSA1 AIMP1 AK1 AKAP12 ANGPTL5 ANKRD12 ANXA2 APOD APRT ARF4 ARL14EP ATIC ATP5F1D B2M BGN BTF3 BTG3 C1QTNF2 C1QTNF6 C1R C1S CACYBP CALCOCO2 CALR CAPZA2 CAVIN3 CCDC186 CCDC47 CCDC80 CCN2 CCNG1 CCNI CCT2 CCT3 CD248 CD63 CDK9 CDKN1C CEACAM1 CEBPZ CERCAM CFH CHCHD2 CHD9 CHID1 CHORDC1 CITED2 CKAP4 CLEC11A CLEC3B CMYA5 COL11A1 COL15A1 COL16A1 COL1A1 COL1A2 COL3A1 COL4A1 COL5A1 COL5A2 COL5A3 COL6A3 COL8A1 COPS2 COPZ2 COQ10B COX17 COX4I1 COX5A CPE CPXM1 CPZ CRABP2 CREB3L1 CRISPLD2 CRYAB CRYL1 CSNK2B CST3 CTDSP2 CTHRC1 CTSB CXCL12 CYB5R3 CYBA CYP51A1 DCTN3 DDIT3 DDX5 DHRS3 DNAJA1 DNAJC3 DR1 DUSP1 EEF1A1 EEF1B2 EEF1D EEF1G EEF2 EFEMP2 EGR1 EIF3E EIF3G EIF3H EIF3M EIF4A2 EIF4EBP1 EIF5 ELN EMP3 ENPP1 EPHX1 EPS8 ERLEC1 FAM114A1 FAM32A FASTK FAU FBLN1 FBLN5 FBN1 FCGRT FGL2 FILIP1L FKBP10 FKBP3 FKBP4 FKBP5 FKBP7 FMOD FN1 FRMD6 FTH1 FUS FXYD1 GALNT15 GAS6 GEM GLCE GNAI2 GNG11 GOLGA2 GORASP2 GPC1 GPX1 GPX3 GPX7 GSPT1 H2AZ1 HDLBP HEBP2 HMGCS1 HNRNPH3 HPGD HSP90AA1 HSP90AB1 HSP90B1 HSPA1A HSPA5 HSPA8 HSPB1 HSPE1 HSPH1 HTRA1 HTRA3 IDI1 IER3IP1 IFI6 IFIT5 IFITM3 IGF2 IGF2R IGFALS IGFBP3 IGFBP4 IGFBP5 IL13RA1 IP6K2 ITGBL1 ITIH5 JUNB JUND KARS1 KCNK12 KDELR2 KERA KLF4 KLF6 KRAS LAMC1 LASP1 LGALS3 LGALS3BP LIMA1 LIMCH1 LIPA LMNA LOXL2 LRP10 LTBP1 MAGED1 MANF MAP1LC3B MARCKS MCFD2 MDFIC MED13L MEST MFAP5 MGP MIA3 MIMS2 MMP14 MRC2 MRPS33 MSMO1 MT-ATP6 MT-ATP8 MT-CO3 MT-CYB MT-ND1 MT-ND3 MT-ND4 MT-ND4L MUSTN1 MXI1 MYC NACA NDUFB7 NIBAN1 NID1 NPAS2 NPC2 NR4A1 NTAN1 NTRK2 NUDC NUPR1 OAT OCIAD1 OLFML1 OLFML2B OLFML3 P3H1 P3H4 P4HA2 P4HB PA2G4 PAPOLA PCOLCE PCOLCE2 PCSK6 PDGFRL PDIA6 PDK4 PEA15 PFDN5 PHAX PHGDH PI16 PID1 PIN1 PITPNB PLAC9 PLBD1 PLD3 PLEC PLPP3 PMP22 PNRC2 POLR2H POSTN PPDPF PPIA PSMA4 PSMA7 PSMC1 PSMC3 PTGES3 PTGIS PYCR1 RAC1 RACK1 RAD21 RAMP2 RARRES2 RBM3 RBM5 RCN1 RCN3 RECK RESF1 REX1BD RIOK3 RNASE4 ROBO1 RPL10 RPL10A RPL11 RPL12 RPL13 RPL13A RPL14 RPL15 RPL17 RPL18 RPL18A RPL19 RPL21 RPL23 RPL23A RPL24 RPL26 RPL26L1 RPL27 RPL27A RPL28 RPL29 RPL3 RPL30 RPL32 RPL34 RPL35A RPL36A RPL36AL RPL37 RPL37A RPL39 RPL5 RPL6 RPL7 RPL7A RPL8 RPL9 RPLP1 RPLP2 RPN1 RPS10 RPS11 RPS13 RPS14 RPS15 RPS15A RPS16 RPS17 RPS18 RPS19 RPS2 RPS20 RPS21 RPS23 RPS24 RPS25 RPS26 RPS27 RPS27A RPS27L RPS3 RPS3A RPS4X RPS5 RPS6 RPS7 RPS8 RPS9 RRBP1 RUNX1T1 S100A10 S100A13 S100A16 SAP18 SC5D SCAMP2 SCARA5 SDC2 SEC11A SEC24D SELENOM SERPINF1 SERPINH1 SERTAD1 SESTD1 SLC29A1 SLC38A2 SLC39A13 SMARCD2 SMOC1 SNAI2 SPARC SPINT2 SPSB1 SPTBN1 SQLE SQSTM1 SREBF2 SSB SSR3 STIP1 SUB1 SURF4 SYT4 TALDO1 TAX1BP1 TFPI2 TGFBR3 THBS4 THY1 TIPARP TMBIM6 TMED3 TMEM119 TMEM263 TMEM59 TMOD3 TNNC1 TPM1 TPM2 TPT1 TRIP10 TSC22D1 TUBB TXNDC5 UBB UBL5 UGP2 UQCR10 VCAN VPS26A WNT11 ZBTB16 ZBTB4 ZNF638
Column: JCSM-14-2152-s007.xlsx-Table_S9-gene
Caption: respectively, including many specific to FAP C3 or C4 (Figure S5A–C; Tables S8 and **S9**)  Table S9. DEGs between Wagyu and Brahman FAP C4  Click here for additional data file

Paper: PMC10570087 (part 2 of 3)
